Source: Rummagene, which extracts columns of genes from supplementary tables. Genes are given as human symbols even where the study used another organism, and not in the table's order.

Genes (5): CD274, ENTPD1, KIT, NT5E, TP53
Column: 432_2022_4211_MOESM1_ESM.docx-0-Marker
Caption: Supplementary file 1 (DOCX 17 kb)

Paper: PMC10314850
